Paper: PMC12764927
Gene lists read by software from the paper's tables and supplementary files (Rummagene). Names were converted to human gene symbols, whatever the organism studied; row order is not kept.

Column: 41392_2025_Article_2327.nxml-Table_1-Targets
Genes (12): CD276 IDO1 CD38 CTLA4 VSIR IL7 CD274 LAG3 TIGIT IL15 IL2 NT5E
